Gene lists read by software from the paper's tables and supplementary files (Rummagene). Names were converted to human gene symbols, whatever the organism studied; row order is not kept.

Genes (902): A1BG, A2M, AARS1, ABHD14B, ABI3BP, ACAN, ACE, ACLY, ACTB, ACTG1, ACTN1, ACTN4, ACTR2, ACTR3, ADA, ADAM10, ADAM12, ADAM17, ADAM9, ADAMTS1, ADAMTS2, ADAMTS7, ADAMTSL1, ADH5, ADM, AEBP1, AFM, AGA, AGRN, AHNAK, AHSG, AKAP12, AKAP17A, AKR1A1, AKR1B1, AKR1C3, ALB, ALCAM, ALDOA, ALDOC, ALYREF, ANG, ANGPTL2, ANGPTL4, ANP32A, ANP32B, ANPEP, ANTXR1, ANXA1, ANXA5, ANXA6, AP1B1, AP2A1, AP2B1, AP2M1, APEH, APEX1, API5, APLP2, APOA1, APOD, APOH, APP, ARCN1, ARHGAP1, ARHGDIA, ARPC1B, ARPC2, ARPC3, ARSA, ARSB, ASAH1, ATOX1, ATP5F1B, ATP5IF1, ATP6AP1, ATP6AP2, ATRN, AXL, B2M, B4GALT1, BAG3, BANF1, BASP1, BGN, BLMH, BMP1, BMPR2, BSG, BST1, BTD, C1QTNF5, C1R, C1RL, C1S, C3, C4B, CA12, CALD1, CALR, CALU, CAND1, CANT1, CAP1, CAPG, CAPN1, CAPN2, CAPNS1, CAPRIN1, CAPZA1, CAPZB, CAST, CAVIN1, CAVIN3, CBX3, CCDC80, CCL2, CCN1, CCN2, CCN5, CCT2, CCT3, CCT4, CCT5, CCT6A, CCT7, CCT8, CD109, CD248, CD44, CD55, CD59, CD81, CDH11, CDH13, CDH2, CEMIP, CFB, CFD, CFH, CFI, CFL1, CFL2, CHI3L1, CHID1, CHST14, CKAP4, CLEC11A, CLEC3B, CLIC1, CLIC4, CLMP, CLN5, CLSTN1, CLTA, CLTB, CLTC, CLU, CNBP, CNDP2, CNN2, CNN3, CNOT12, CNPY2, CNTN3, COL11A1, COL12A1, COL14A1, COL15A1, COL16A1, COL18A1, COL1A1, COL1A2, COL3A1, COL4A1, COL4A2, COL5A1, COL5A2, COL5A3, COL6A1, COL6A2, COL6A3, COL8A1, COLEC12, COMP, COPA, COPB1, COPB2, COPE, COPG1, COPS2, COPS3, COPS4, COPZ1, CORO1B, CORO1C, COTL1, COX6B1, CPE, CPPED1, CPQ, CPXM2, CRABP2, CREG1, CRIP1, CRIP2, CRK, CRLF1, CROCC, CRTAP, CSF1, CSPG4, CSRP1, CST3, CSTB, CTBS, CTHRC1, CTSA, CTSB, CTSC, CTSD, CTSF, CTSK, CTSL, CTSO, CTSZ, CTTN, CUTA, CXCL1, CXCL12, CXCL8, CYCS, DAG1, DBI, DBN1, DBNL, DCN, DCTN2, DDAH1, DDAH2, DDB1, DES, DKK1, DKK3, DLD, DNAH17, DNAJC3, DNASE2, DNPH1, DPP3, DPP4, DPP7, DPT, DPY30, DPYSL2, DPYSL3, DSTN, DYNC1H1, ECM1, ECM2, EDF1, EDIL3, EEA1, EEF1B2, EEF1D, EEF1G, EEF2, EFEMP1, EFEMP2, EHD2, EIF1, EIF3A, EIF3B, EIF4B, EIF4G1, ELN, EMILIN1, ENAH, ENG, ENO1, ENPP2, EPB41L3, EPDR1, EPRS1, ERAP1, ERH, ERP29, ERP44, ESM1, EXT1, EXT2, EXTL2, EZR, F10, F2, FABP5, FAM20A, FAM20C, FAM3C, FAP, FASN, FAT1, FBLN1, FBLN2, FBLN5, FBLN7, FBN1, FBN2, FDPS, FEN1, FERMT2, FGF7, FGFR1, FH, FHL1, FHL3, FKBP10, FKBP2, FKBP3, FKBP7, FKBP9, FLNA, FLNB, FLNC, FLRT2, FMOD, FN1, FNDC1, FSCN1, FST, FSTL1, FSTL3, FTL, FUCA1, FUCA2, FUS, G3BP1, G6PD, GAA, GALNS, GALNT10, GALNT2, GALNT5, GANAB, GAPDH, GAS1, GAS6, GASK1B, GBA1, GBE1, GDF15, GDI1, GDI2, GFRA1, GGH, GLB1, GLG1, GLO1, GM2A, GNPDA1, GNPTG, GNS, GOLM1, GOT1, GOT2, GPC1, GPI, GPNMB, GREM1, GRN, GSN, GSR, GSS, GSTO1, GSTP1, GUSB, H1-2, H1-5, H3-7, H3C1, H4C1, HAPLN1, HARS1, HBA2, HDGF, HEBP2, HEXA, HEXB, HINT1, HK1, HLA-A, HLA-B, HMCN1, HMGA1, HMGN1, HNRNPA2B1, HNRNPAB, HNRNPC, HNRNPD, HNRNPDL, HNRNPK, HNRNPU, HPX, HSP90AA1, HSP90AB1, HSP90B1, HSPA13, HSPA1A, HSPA4, HSPA5, HSPA8, HSPB1, HSPB6, HSPD1, HSPE1, HSPG2, HTRA1, HTRA3, HYOU1, IARS1, IDH1, IDS, IDUA, IFI30, IGF2, IGFBP2, IGFBP3, IGFBP4, IGFBP5, IGFBP6, IGFBP7, IL6, IL6ST, ILF2, ILF3, INHBA, IPO5, IPO9, IQGAP1, ISLR, ITGB1, ITGBL1, ITIH1, ITIH2, ITIH3, JAG1, JPT1, KHSRP, KIAA1958, KITLG, KNG1, KPNB1, KRT1, KRT10, KRT9, KTN1, LAMA1, LAMA2, LAMA4, LAMB1, LAMB2, LAMC1, LAMC2, LAMP1, LAMP2, LAP3, LASP1, LDHA, LDHB, LDLR, LGALS1, LGALS3, LGALS3BP, LGMN, LHPP, LIPA, LMAN2, LMCD1, LMNA, LMNB1, LMNB2, LMO7, LOX, LOXL1, LOXL2, LPP, LRP1, LRRC15, LSAMP, LTA4H, LTBP1, LTBP2, LTBP3, LUM, MAN1A1, MAN1B1, MAN2A1, MAN2B1, MAN2B2, MANBA, MANF, MAP1B, MAP4, MAPRE1, MARCKS, MASP1, MBTPS1, MDH1, MDH2, MDK, ME1, MEGF6, MEGF8, METRNL, MFAP2, MFAP4, MFAP5, MFGE8, MGAT1, MGAT2, MGAT4B, MGAT5, MGP, MIA3, MIF, MINPP1, MKI67, MMP1, MMP14, MMP2, MMP3, MOXD1, MRC2, MSN, MTPN, MVP, MXRA5, MXRA8, MYDGF, MYH9, MYL9, NACA, NAGLU, NAMPT, NBL1, NEGR1, NEO1, NEU1, NFASC, NIBAN2, NID1, NID2, NNMT, NONO, NPC2, NPEPPS, NPM1, NRP1, NSFL1C, NT5E, NTM, NUCB1, NUCKS1, NUCLEOLIN, NUDC, NUDT5, NUTF2, OAF, OGN, OLFML2A, OLFML2B, OLFML3, OMD, OTUB1, P3H1, P4HA1, P4HA2, P4HB, PABPC1, PAFAH1B1, PAICS, PAM, PAMR1, PAPPA, PAPPA2, PARK7, PCBP1, PCDH18, PCDHGC3, PCOLCE, PCOLCE2, PCSK5, PCSK9, PDAP1, PDCD5, PDCD6IP, PDGFD, PDGFRA, PDGFRB, PDGFRL, PDIA3, PDIA4, PDIA6, PDLIM1, PDLIM2, PDLIM5, PDLIM7, PDXK, PEA15, PEBP1, PEPD, PFDN2, PFN1, PGD, PGK1, PGLS, PGM2, PGM3, PI16, PKM, PLA2G15, PLAU, PLAUR, PLBD2, PLEC, PLG, PLIN3, PLOD1, PLOD2, PLOD3, PLS3, PLTP, PLXDC2, PLXNB2, PNP, PODN, POFUT1, POFUT4, POGLUT3, PPIA, PPIB, PPIC, PPP1R12A, PPP1R14B, PRCP, PRDX1, PRDX2, PRDX3, PRDX4, PRDX5, PRDX6, PRELP, PRG4, PRKAR1A, PRKCSH, PROCR, PROS1, PRSS23, PSAP, PSAT1, PSG5, PSMA1, PSMA2, PSMA3, PSMA4, PSMA5, PSMA6, PSMA7, PSMB1, PSMB2, PSMB3, PSMB4, PSMB5, PSMB6, PSMD11, PSMD2, PSMD3, PSMD9, PSME1, PSME2, PSME3, PTBP1, PTGDS, PTGR1, PTK7, PTMA, PTMS, PTN, PTPRG, PTPRK, PTPRS, PTX3, PURA, PVR, PXDN, PYGB, PZP, QPCT, QSOX1, RACK1, RAD23A, RAD23B, RAN, RANBP1, RARRES1, RARRES2, RBM3, RBMX, RBP4, RCN1, RCN3, RDX, RECK, REXO2, RGMB, RNASE4, RNASET2, RNH1, RNPEP, RO60, RPL10A, RPL11, RPL12, RPL18, RPL24, RPL30, RPL4, RPL5, RPLP1, RPLP2, RPS12, RPS18, RPS21, RPS28, RPS3A, RPS8, RPSA, RRBP1, RSU1, S100A10, S100A11, S100A13, S100A16, S100A4, S100A6, SARNP, SCPEP1, SCRG1, SCRN1, SCUBE3, SDCBP, SDF4, SEC22B, SEC31A, SELENOM, SEMA3C, SEMA3D, SEMA7A, SERBP1, SERPINA10, SERPINA3, SERPINA7, SERPINB1, SERPINB2, SERPINB6, SERPINB7, SERPINC1, SERPIND1, SERPINE1, SERPINE2, SERPINF1, SERPINF2, SERPING1, SERPINH1, SERPINI1, SF3B2, SFPQ, SFRP1, SFRP2, SFRP4, SGCE, SGSH, SH3BGRL, SH3BGRL3, SHISA5, SIAE, SIL1, SLC38A10, SLC3A2, SLIT3, SMPD1, SMPDL3A, SND1, SNRPD3, SNX12, SOD1, SOD2, SOD3, SORBS3, SPARC, SPOCK1, SPON1, SPON2, SPTAN1, SPTBN1, SRGN, SRP9, SRPX, SSC5D, STC2, STIP1, STMN1, STX12, STX7, SULF1, SULF2, SUMF2, SUMO2, SVEP1, SYNCRIP, TAGLN, TAGLN2, TALDO1, TBCA, TCN2, TCP1, TF, TFG, TFPI, TFPI2, TGFBI, TGFBR3, THBS1, THBS2, THBS3, THY1, TIMP1, TIMP2, TIMP3, TKT, TLN1, TMSB10, TMSB4X, TNC, TNFRSF11B, TNXB, TP53I3, TPD52L2, TPI1, TPM2, TPM4, TPP1, TPT1, TRH, TRIM28, TSN, TTN, TUBB, TWF1, TWF2, TWSG1, TXN, TXNDC12, TXNDC17, TXNDC5, TXNL1, UAP1, UBA1, UBE2L3, UBE2N, UCHL1, UCHL3, UGGT1, UGP2, USO1, USP14, VASN, VASP, VAT1, VCAN, VCL, VCP, VEGFA, VEGFC, VIM, VNN1, VPS26A, VPS35, WARS1, WDR1, XRCC5, XRCC6, XYLT1, XYLT2, YBX1, YWHAB, YWHAE, YWHAG, YWHAH, YWHAQ, YWHAZ, ZYX
Column: 7309031.f1.xlsx-proteinGroups_elabo_per_MeV-Gene_names
Caption: List of 976 quantified proteins. Sample 1 = ASC2; sample 2 = ASC1; sample 3 = ASC3; sample 4 = DF1; sample 5 = DF2; sample 6 = DF3  Click here for additional data file

Paper: PMC6109467
